Paper: PMC12155148
Gene lists read by software from the paper's tables and supplementary files (Rummagene). Names were converted to human gene symbols, whatever the organism studied; row order is not kept.

Column: ijms-26-05336.nxml-Table_1-Factor
Genes (12): CD47, CNR1, CPEB3, CTSK, EGFR, HMGA2, MFHAS1, PCSK9, PKN2, PLXDC1, RNASET2, TCF4
